Gene lists read by software from the paper's tables and supplementary files (Rummagene). Names were converted to human gene symbols, whatever the organism studied; row order is not kept.

Genes (5): APC, ATF2, CABLES1, G3BP2, PRDM2
Column: ADVS-11-2306671-s001.pdf-4-Protein

Paper: PMC11200092
